Paper: PMC12721125 (part 52 of 164)
Source: Rummagene, which extracts columns of genes from supplementary tables. Genes are given as human symbols even where the study used another organism, and not in the table's order.

Column: peerj-13-20467-s006.xlsx-c5_go_v2023_2_Hs_symbols-Unnamed_127
Genes (1253): LRRC52, NDFIP1, MEOX2, LONP2, KIFAP3, CSTB, SOD2, PPP1R9B, CD2, RARRES2, PIGH, NT5C2, GRN, SLC35C1, ZBTB7B, LILRB4, PYCR1, C4A, HERC1, SERPINF2, NEK2, P2RX2, ONECUT1, CUX1, IL1A, CD160, F7, TTC21B, HLA-DPB1, ATP6V0A4, BNIP3L, SLC27A4, HLA-DPA1, GEMIN4, GBP5, NEUROD2, TAF4B, HOXD10, MTM1, FZD3, ITPR3, NRG3, SULF1, YTHDC2, HPRT1, SLC1A2, FGF2, VEGFA, RFC5, VARS1, HLA-E, XPNPEP3, FGA, SIRT4, WFDC10A, ERI1, IL4, RPS21, PKP2, EYA3, VPS39, SLC7A11, RAD51D, ATM, ATP6V0E2, NR2E1, PERP, TOP2A, WNK4, CD2AP, TSFM, MMP3, PRPF19, FABP1, EP300, CCNB3, SEPTIN1, ZDHHC22, CALCB, ATP13A2, TBX4, NEGR1, PRKN, SLC2A1, EDNRA, SLC39A14, CASP6, TCIRG1, TF, ITGA7, CYP26B1, VNN1, YWHAE, DDB1, EFNA2, CCN3, CD40, C3AR1, AVPR2, DLL1, MXRA5, SMO, RC3H1, PICALM, LILRB3, NPTN, LPO, CTTNBP2, CCNT2, GUF1, RNF26, NRIP1, CEMIP, TCL1B, CARD11, CDC34, ASRGL1, LGSN, GPHA2, SELE, NDUFS4, FDFT1, MED28, BAK1, TSPEAR, FKBP1B, CUX2, FKBP1C, KCNE5, PAX6, PPP2R5D, MEF2A, E2F2, ALG14, LCTL, DNAJA3, ARL5C, GLIS3, TLR9, BMERB1, RPL9, ASAH2, DCUN1D3, MMP9, WNT10B, SFTPD, UBE2J2, TYRO3, EPB41, SHTN1, CALHM6, CARHSP1, FUT7, SNX32, ITPKA, CXCL14, ITGB2, SESN3, EEF1A2, NTSR1, RRP1B, GLT1D1, EIF4E, IDO1, CBL, ING3, HEY2, APOA1, GAP43, TPM1, BCL2, MEIS1, BCAP31, PTPN20, IL10RB, B4GAT1, UACA, NR2F2, IRS1, MICAL3, RNF31, KAT2B, INPP5F, ZW10, LZTS2, ARID4B, SLC6A3, IL33, ERCC3, TERF2IP, CLEC4D, POC1B, VAV1, SEMA4D, HNF1A, TACR1, LZTS1, MBL2, SLC1A1, RAB11A, CNNM4, PDGFRB, TAOK3, UBQLN3, CDC42EP3, EIF5A, MPP2, ATP1B1, PTPRC, RTKN, TNP1, RACK1, PINX1, PRDX6, SLC26A3, NFIB, HYAL3, SDF2L1, GNAT1, DBNL, NPHS2, NODAL, CDKN2D, PRC1, NKX3-2, RACGAP1, CAMK2D, CHRDL2, PML, GNB1, TSPY10, RPS15, GTSE1, USP44, CRYGD, OVGP1, IL23R, NDUFA11, DRG1, CIB2, EXTL1, GABRA2, WNT5A, SMCR8, COL6A6, NCKAP1, SLC9B2, TJAP1, OR2A1, PRDM16, CNR1, OMA1, CCNE2, KRT20, ZNRF1, SUFU, NR3C1, TREM2, CYP1B1, NSA2, PHB2, EXT1, USP22, BMAL1, RGS7BP, MDK, MMP13, RFLNA, CYP7B1, HNRNPC, CR1, RBX1, GNB3, SNX6, PIP4K2B, ELANE, LSM4, DRP2, CHST14, MTFR2, STOM, MEF2D, FGF1, CD80, KLHDC3, SPHK2, IFNGR2, KPNB1, RALGDS, GPNMB, DCHS1, CDY2A, OR2B8, HRG, CCL5, SYNGAP1, NAIF1, FOXP1, DIABLO, EFHB, DSG2, SLC30A1, RAB3C, SLC5A10, SYBU, GET4, CELA2A, PTK2B, SLC25A53, TLR3, FZD4, TCP11X1, SMAD5, PPP1CB, SDHD, UNC45B, PTEN, MESD, SARS1, ELK4, ROCK1, SCLY, DAPK3, PARP3, CATSPERG, CTNNB1, CAPN1, FOXF1, IL2RA, ASIP, PFKM, NECTIN1, JAM2, CNOT11, SLC5A8, BDH2, WDR1, NOX1, VIL1, GABRA3, BSCL2, RELA, ATP6V1E1, CAPN2, UQCRHL, HMGCR, MCF2L2, DHX36, LRRC17, CPAP, ESAM, SH3GLB1, CORO1A, GABRB2, RAP2B, WNT9B, DOCK8, UCN2, HPS6, SPRTN, CNOT4, SLC15A4, DRC1, CX3CL1, PLAUR, SPTBN5, THOC5, PTK2, TTC12, CEP41, NCAPD3, LAPTM5, CARMIL1, TSC2, FERMT3, CRKL, JPH4, FGB, ERCC1, NR0B2, RTN4, CDC25A, KIT, BDP1, TGFB3, RICTOR, CEACAM5, CADM4, PPP3R1, NKX2-6, PREP, BRI3, METTL2A, WNT3A, CDH4, TMOD3, SHROOM2, GPX3, KEL, APOM, RBMY1B, BATF, TCL1A, CPD, FBXW7, GPR15LG, GABARAPL2, HSPD1, PRRX1, DAP3, FSCN1, FOS, SLC24A4, MCM7, STAM2, TRADD, PARD6A, GABPA, BAG4, MBLAC1, BMPR1A, EBI3, INTS12, DLG2, PTPN11, LRG1, NFATC4, OVOL2, H2BC21, CLN3, TRIM21, CACNA1H, TAF1, EPHA1, CCN2, MAP3K13, CDC27, ELAVL4, SLC6A11, CHST12, UBASH3B, FCER1A, STK4, DENND1C, HAUS5, SPTA1, GALR3, PLPP6, HDAC2, BTN2A2, LCE1E, FXYD6, CHADL, CD302, NKIRAS2, SEMA7A, USP9Y, SLC12A5, PROK2, NPM1, FLYWCH1, EXOSC2, GRID2, SECISBP2L, CLIC2, CNTF, LRRC8C, HOXA9, FHL3, STRA6, C1GALT1, KCNV1, C1QBP, WAS, ELOVL6, GANC, KCTD5, DLG4, TEK, MAP3K7, GHSR, PPP1R3A, MRE11, CLCF1, OMD, CREBBP, HMGB1, ITCH, M6PR, SLC5A5, ZDHHC23, PIK3CD, VMA21, REG3A, CTSL, ATP2A1, SERPINE2, CALHM1, GATAD2A, NME8, SNUPN, LDLRAP1, LSM14A, DUSP3, SLC9C1, WNT16, PLSCR1, P3H2, KLHL3, IL4R, DRD3, OR10J5, ROR2, SHOX2, STAT1, MYL1, TRMT10C, FGFR4, S100A10, SORBS1, LIG4, DNAH5, CNTROB, KLRC4-KLRK1, CHRNG, GP9, LMTK2, HSPA5, H2AC4, EPO, SFRP4, CCND1, SCTR, MTPN, SH3GL3, SORT1, DGKA, CCNB2, CNTFR, PRKAR1A, ATF2, DCTN1, SLC20A2, CLIC4, RPS6KB1, CCAR1, EIF2AK3, NDUFS6, PCLO, SLC25A46, SNTA1, R3HDML, HMGA2, KRT1, KLC1, PPARG, PALLD, SLC24A2, PPWD1, FUCA2, KAT5, CUL5, CDH13, METTL3, GNA13, H2BC4, OR14K1, TXNRD2, DPH3, KCTD17, SLC12A2, GFPT2, HEYL, ALOX12, FMR1, RGPD2, KCNK10, SLC25A14, IL2, KIFC3, RAB27A, TRPC3, UBE2G2, HOOK3, GABARAP, SCN4A, ATP5F1B, COX8A, PEX5, ECHDC3, C2CD3, SPINT2, SLC26A7, RBFOX1, ENTPD1, PHB1, TBC1D24, HSD17B4, IL34, MEA1, TLR2, ARPP19, PINK1, PSMC5, CYTH1, PRICKLE1, CAPN3, CYRIB, PRKCE, SLC6A19, CLPTM1L, BCR, PIGF, DIS3, NDUFB3, NRAP, SPAAR, ARX, CYP7A1, SIRT2, IFI27, CDK18, ERCC4, ITGB1, MTMR7, HDAC5, EFNA5, CRHBP, MAVS, C12orf57, NEUROG1, INHBA, EPN3, RYBP, FZD5, HAPLN2, CSF2RB, KLRC1, RNF4, GAL3ST3, TRIM24, E2F1, FAP, CRB3, DNAI2, ATP7B, FBL, COBL, PRDM15, EDAR, NDUFA5, UBQLN1, FXR1, ITGA4, GLS, CFD, PRKDC, GRIK4, PYCARD, CACNA1F, OGT, P2RX3, FHOD3, TP53, PLCB1, NDUFA13, FUT3, IL12A, SPTLC3, FBXO2, PRLR, PLB1, RNASET2, ARHGEF19, SH3RF1, LMO7, TXNRD1, PLEKHA1, NUAK2, SMAD4, PPP3CC, EGR3, CRYAB, CDK1, F2R, FADD, MCF2, MIB1, QSOX1, POU2AF1, CD28, SNAP25, HFE, DNAJB9, SLC37A3, RAG1, GCLC, ZAP70, RPA1, PTPN2, ATG101, LCK, CDK3, CBX3, IGFBP6, CDK9, ATP2B1, USP53, GRB10, XRCC5, PLA2G4A, MIF, PLAA, IL10, MRAP2, KRT18, WNT3, SRD5A1, FBXW11, JPH3, THBS1, ATP8A1, ARHGEF1, CDH2, CABLES2, MSN, SAP30L, PLXNA3, XCL1, MID2, CFAP97, BMP6, CMKLR1, SFRP1, HDAC3, CYP1A1, DHX35, CSTF2, LRP1, KCNF1, PLK1, BNIP1, BRCA1, KLRK1, CBLL1, ATP6V1G3, TMEM182, GIT1, SLC1A3, C1D, BMPER, CAMLG, MAP2K6, SCNN1B, N4BP2L2, DUSP10, SPACA5B, CLCN1, SYT2, SLC47A1, JAK2, CYLD, TRIM39, KHDRBS3, USP51, RPP14, STIMATE, CBS, TGFA, GNAI2, MOV10, SEPSECS, TP53BP1, MAPKAPK2, PYDC1, PRKAA1, HOXB13, SLC6A18, CREB3, RIBC2, PNPT1, IGF1R, TGFBR1, VAPA, MCM6, BOK, CHRNE, ATP6V1G1, SNW1, SIRT1, CLCN3, KCNJ8, RILPL1, CCN6, FOXN4, CLCNKB, NOTUM, IKBKB, ITGBL1, NFASC, GRIN2B, CCL24, MAL, RERE, LIPC, CD34, TYW1, PLK3, OR1E2, GPLD1, CHD3, QDPR, DIO3, SLC10A2, ELFN1, CD8A, CCR5, ARIH2, LLGL1, PGAM4, ZNF618, DRAXIN, FCGR2B, NUDT11, CNGA3, DIS3L2, TSPO, IGF2BP1, ATP1A1, DICER1, CD1D, CWH43, VIP, GLRA1, HLA-DRB5, SMPD2, APOC1, PPP1R3G, ZIC3, NNMT, SLC9A8, MAP3K5, FAM3D, KIF18B, ARHGAP44, USP17L15, MEN1, PCDHB8, RBFOX2, ZNF106, THEMIS, GJA1, SIN3A, RALBP1, IL6, TREX1, CALCR, PDCD10, UFL1, SYNJ1, MYO3B, NCAM1, SCGB3A1, FAR1, CALM2, CACNA2D3, TUBG1, RGMA, NFIL3, CNOT7, EIF4B, KRTAP19-7, VCP, SLC9A6, CREB1, COL20A1, MYH6, CEP290, RFPL1, OS9, LHX3, TMEM150A, NAF1, MAPKBP1, SLC16A4, AK2, PEX2, CASP8AP2, SRP54, STX16, PPFIA2, LIPA, ETFBKMT, SPHK1, OXSM, BAG2, CIB1, CSPG5, SPTB, EDN1, CCND2, KCNA3, HYOU1, LAMP3, LRFN3, CD40LG, RARA, TRPM4, IL18R1, MARK2, AXIN2, HSD17B3, PAX8, MT-CO3, ATP5IF1, CCL1, ZFPM1, ENKD1, AURKA, PMAIP1, HSP90AB1, COMP, CAMK1G, CCL3, FASLG, CYP2R1, EGR1, SMC5, CILK1, ADTRP, F8A1, DPYD, MTMR3, TPCN2, KDM4C, CYB5R3, PGR, CNTN5, BECN1, FGF13, CERK, NOX4, FOXO1, HMGB2, MME, MYO6, LLGL2, PLK2, PRKCD, PEX14, CLDN4, NPTX1, PFKFB2, NOX5, CAV1, HMGXB4, EPM2AIP1, HSPB1, MLXIP, TAF1C, CHRNA5, ZDHHC11B, CRHR1, JUP, TULP3, ENG, UBQLN4, HLA-G, GARIN1A, G6PD, GAB2, PRKCI, RAB3A, CLDN7, NPPC, GATA6, ST3GAL2, CSNK2A1, DHRS3, PTPN22, CA14, VAC14, PCK2, GDF15, PCID2, IL12B, HES6, SERPINF1, BLOC1S1, ATP6V1A, ROCK2, INHA, CHD4, RHOA, DEGS1, TRDN, CENPS, CDH8, GTF3C5, LIN28B, UNC13C, PAK4, PDPK1, OPN4, USP8, ITGA5, TRAF7, RFX6, CFAP46, KCND2, NCF1, SLC25A23, PDHA1, TFRC, NRP1, FYN, PPIA, ROBO3, CFI, GPR158, HNRNPU, MYD88, CD74, COPA, CALM1, TESK1, CIBAR1, SUCO, NAE1, CNTN1, MAP6, HEXIM2, DBH, CCR7, LPIN3, LMNB1, PLPP7, DUSP8, ROMO1, CCL23, GLI3, CDYL, MECP2, PKP1, EEF1AKMT1, NRP2, GH2, HBA2, RAB8B, PFN1, SLC6A8, KCNJ6, GPD1L, MGARP, HRAS, PPP2CA, TEP1, FER1L5, DPY19L1, SERPINB7, ATP13A4, NEK7, PNLIP, RAB11FIP1, POLM, CTSB, UGT1A5, IPO5, LATS1, NR0B1, ATP5MJ, NCKAP1L, CCNF, ZFPM2, TMEM38A, FGF21, ISLR2, NSD1, MAPT, WRAP53, PKD2, BEX5, FAAH2, CAPRIN1, ZNF207, ATP6V1C2, F11R, IRGM, ULBP2, LHCGR, TEDC1, ORC2, RIMS2, ATP2C1, KCNMB3, PRDM2, AGAP2, AXIN1, H1-1, NSL1, PLN, GRIN2C, SCARB1, TNIP2, BMI1, RDH5, CATSPER2, RPL36A, PRPF31, LAMP1, SCUBE1, AVIL, ZBTB7A, PLA2G2D, PLPP3, WNT7A, RFC4, SKP2, IL13, BAG6, CWF19L2, CUL1, LEMD3, FBXO31, EZR, ZC3H12A, MED19, SPI1, DNM1L, PAFAH1B1, THAP5, RCC1L, COL6A1, KCNJ11, STAT3, RSPH4A, HMGCS2, CCL3L3, PIH1D1, CENPX, NLRX1, RIMS1, STX6, RAB6A, SOD1, P2RX4, LRRC8D, VAV3, CTTN, PAIP1, TAC1, TRAF6, DNAAF1, TGFB1, DBN1, TLE6, IDE, CHMP5, EIF2A, CFC1, MAPK15, TELO2, AKR1C2, STAP1, NGEF, SHMT2, C5AR2, NTN1, TIMM50, CCDC88C, RBPJ, DCP1B, INSIG1, SDCBP2, CFAP161, HDAC7, HLA-DRB1, LALBA, CST7, LRP2, FGF12, SCUBE3, CSNK1A1, P4HA2, BIRC2, SH3KBP1, FLOT2, RAB11B, CXCR3, MEIOC, MRPL46, KAT8, EGFR, NPHS1, SLC66A1, IGF1, ZNRF3, IL21, FGD4, IL1RN, DDX3X, NME1, EVPL, IHO1, INPP5J, CTSK, CD52, H4C12, C1orf35, NLRP3, CD276, P3H4, CACYBP, TOPAZ1, TAL1, NUDT15, PIP5K1C, RPGRIP1L, BICRAL, NDP, HESX1, ZNF580, GEMIN7, MIMS2, ATP6V1B1, CSF2, MOGAT3, SPIRE2, CDC25C, IL17F, ITGA9, PHOX2B, NECTIN2, PALD1, SMARCB1, TLR8, COPS4, SPIRE1, ELOVL2, CHODL, SAMHD1, SDAD1, TUBB1, NTRK2, IFNL4, SLC36A3, CAV2, ZFP36L1, SLC25A13, CDKL3, HSPA9, FGF10, BPIFA2

Column: peerj-13-20467-s006.xlsx-c5_go_v2023_2_Hs_symbols-Unnamed_128
Genes (1234): HLA-DQA1, C3, FUT4, NAT10, CDH20, CLIC5, USP9X, ITPKB, TMOD4, MEGF8, NSUN3, ELOVL7, FRS2, STC1, NEUROG3, DIS3L2, PIAS2, CORO1B, SLC16A2, LRRC26, ATP6V1B2, DACT1, NUDT15, RDH11, CDKL5, EPB41L2, NDUFS7, CTHRC1, VAPA, ENKUR, AUTS2, SLIT2, VEGFC, CDY2B, OR2C1, CCR2, SMO, EIF4A3, INSL3, EPM2AIP1, TCL1B, PICK1, MTLN, SLC8A1, RALGPS1, CAPN6, FGR, STX1A, TFRC, LIPC, GIT1, DUSP9, UFM1, LNX1, CENPX, MNDA, ELL, EIF4G1, ILDR1, TRIAP1, SFRP1, SMAD6, XCL2, TLR1, KRTAP19-8, SIRT1, MID1, KLF5, USP51, TMEM38B, CD28, ORM2, MCM8, SMC6, APOA2, EMILIN1, TAX1BP3, AK3, CCL3, TLR9, CNTN2, PALLD, JAK3, MEF2C, LOC102724428, EYS, ATP5F1A, CD86, BNIP3, CDK10, KCNH7, S1PR1, KLC3, USP10, KCNMA1, PDCD6, POLRMT, ATP8A1, TMED1, HBS1L, CBY1, GNA12, KIF19, ZFPM2, IKBKE, COL16A1, MICALL1, MMS19, TRIM68, FBXO5, FOXC1, RC3H2, ERCC6, UBE2J1, TGFBRAP1, ROR1, MED20, SMC1A, ZBTB1, CASK, HSPBP1, CD33, DNAL1, RCOR1, NOG, HSD11B2, FGF13, NME2, BGLAP, TXNRD3, ZPBP, CD14, CLDN8, RAB11B, PIGK, HYPK, CATSPERZ, PTPN7, EDN1, CNGB1, MED29, SAMM50, SPO11, GBE1, DRD3, GATA1, MYH7, ST14, E4F1, IL1B, CNTN6, THBS1, KHNYN, NCAPG2, DCAF13, ATP6V1H, F2RL1, NOB1, PIP4K2C, SLC35D1, ATP6V1A, DCST1, TLE7, LRP8, TSFM, KDM5B, PPP1R10, MAD2L2, BAK1, EIF4E2, ILK, CCL8, FHL1, DCAF1, NID1, PIK3CG, DGKB, F8A2, DLST, RECQL4, NACC2, HMGCS2, PDE8B, GRB14, ROCK1, FBXW4, XCL1, FABP1, PARK7, MOAP1, NTRK2, COL7A1, CAMK2A, CACNA1G, CLSTN1, PAFAH1B1, NDUFA12, MAPRE1, TBX18, CEACAM1, LRRC8D, SKI, RAD21, PRDM6, UBASH3B, MEN1, FZD5, HDAC9, CCR8, CHRNG, HAUS6, CSF1, IL2, LRRC32, NDRG3, OR14L1, FIG4, GPR17, PDP1, KIF18A, PPP1CA, CACNA2D1, ZDHHC21, POLDIP2, OR2A12, HSPE1, SDS, CHD5, IL2RG, EFHC1, PTN, ATP6V0B, TLR3, RPH3AL, ELOB, CLIC3, SIPA1L1, SLC1A6, FOXP2, DAPK1, DLX5, DKKL1, EEF1AKMT2, DRAM1, FAR2, P3H3, SGTA, SUFU, OSER1, C1QA, CHD7, BMP7, ARHGAP8, CAMKK2, SARS2, DDT, UQCRQ, KLRK1, NFAT5, SERBP1, HGF, PPP2CB, HTD2, NRG4, BICD1, CLNK, PDCD4, MALL, RAG2, SH2D3A, C1QC, SLC43A1, CPE, DERA, SFRP5, SARM1, PFN2, LTF, DPY19L2, BPIFA1, CDCA3, NSMCE2, RPS20, CFLAR, NSD2, REG3G, ESYT1, TNFAIP3, PIH1D1, FATE1, RFC5, LIMA1, SLC5A6, ATP2A2, FGFR3, HPX, ATP1A2, PTK2, SLC6A12, CHMP6, MT-CYB, SLC9A9, MYC, PNLIPRP1, CAPN3, CLEC6A, RPA2, HSPA8, EXTL2, SRCAP, NINJ1, C5AR1, RUFY3, SIRT7, EXOC3, FDPS, COLEC10, LIPG, IL4, IL12B, NTRK1, CHRNA3, FGB, CNOT2, EZH2, PZP, PPM1E, SAP18, BSG, AFMID, SPTBN1, HIF1A, PFKFB1, GPSM2, DR1, CRLF2, CATSPER3, RDH8, EEF2K, DRD2, LARP4, CX3CL1, TP53, SLC25A25, USP17L17, HFE, AXIN2, ULBP3, NTN1, DNAJB1, CLDN5, TRIM27, ROCK2, ZP3, SNX5, NBN, H2AX, MPO, RAB11FIP3, C1QBP, PRPF6, LBR, LCE1F, EIF2AK2, EFNA3, GAP43, IFIH1, GAL3ST4, CCR1, GLTP, MTM1, MEIS2, FOXL2, GATAD2B, KLK1, KLC2, TUBG2, VNN2, FCRL3, CADM1, CUL2, FGF10, LRP6, CCDC32, TREX1, HNRNPD, CDKN1A, FZD4, REST, FYN, DYNC1H1, MDP1, HRAS, CALM1, INHBA, DSTN, DCP2, DCX, TUFM, SAPCD2, MRPL47, HOXB13, ATP13A5, BMP8A, SIRT5, ICA1, TLR4, STXBP3, CRIPTO, C8orf44-SGK3, TNP2, AXL, GRM5, KDM5D, TBX5, GNMT, SLC16A5, ATP2C2, SYP, ATN1, NELFB, F8, NEXMIF, CUL3, P2RX7, CSNK1D, H1-5, SCPEP1, CX3CR1, CAPRIN2, YTHDF2, CLU, SORL1, DNAJC2, ASTL, CARMIL2, TTI1, LAT, PTCD3, CCNF, CNRIP1, MYO18A, CFC1B, SLC24A3, HINFP, ARRB1, BMPR1B, PIWIL2, FAP, VAPB, MAP6D1, CYP21A2, CIDEA, ZC3H14, TBC1D32, SCN4B, PIK3CA, GRID2IP, LMTK3, CFAP47, SLC4A1, PAK3, CDC25B, CD36, ZCCHC7, STRA8, SERPINE1, DAB2, CHD4, COPS8, RGS9, TUFT1, SYT3, NR1D1, PLA2G4B, RCHY1, MESP1, PFKP, SESTD1, RBM15B, MON1A, LITAF, CELF1, MYO6, GABRA4, GRIN2D, VEGFA, GCDH, ZDHHC12, BCL6, ATP2B4, PCDHB9, SETSIP, BLTP1, CCNB3, LEP, NKX2-1, CACNA2D4, KCNK12, PPP1R3B, TEKT3, RACK1, EFNB1, METTL23, DIP2B, PCGF3, GRP, ATP6V1D, TIMP1, TACR1, COL21A1, RAB8A, CERKL, LRRK2, CP, GALNS, HSD17B4, ITGB1BP1, TEN1, MSN, IL6, LPCAT3, NOXO1, BAIAP2, SETD2, USPL1, DPYS, PMVK, LRRC55, CRHR2, XYLT1, IL6ST, ILRUN, NGFR, GRIN2C, BMF, PYCARD, GIP, NFATC4, CDK4, MYL11, MAPK14, NPM1, CRYGN, FLII, SLITRK1, VAV3, KCNV2, CACNB4, CCAR2, SRD5A3, DAPL1, CFAP20, PLCB2, CYTH2, CTSE, SARS1, CALM2, RAB7A, ZMPSTE24, NRP1, POSTN, CCSAP, CFAP43, TAF1L, FGA, CD274, ATP6V1G2, FCER1G, GDF2, ITGA8, SLC9C2, IGF2BP2, VPS72, VMP1, RELA, SNRPB, RHOC, CD83, GPER1, SSH1, ARHGEF10, MSL3, FURIN, CDC34, RRP8, ZC3H12B, MAP2K5, HNRNPU, DAGLB, KATNB1, GNGT1, NRXN1, EVL, CRIPT, KCNG1, USF1, SRSF1, KRT8, MBD1, ARL2, WT1, KCNC1, DOCK4, DNAJC11, ARL1, ECM2, EPRS1, MIIP, HBB, GATA4, OXSR1, CTSC, SPHK2, CALM3, CAP1, SLC3A2, DSP, SORBS1, ATP6V1E2, PLIN5, INTS13, RRM1, PYDC1, PLXNA1, GAPDH, TYW1B, CASP7, GARIN1B, MAT1A, CDH5, ATG13, TRUB2, LMO4, ATP5MK, KIRREL1, AGAP3, SLC25A14, MCM7, MSGN1, PLK3, GABRB3, SORCS3, PCNA, ZMIZ1, EIF2AK1, KAT7, ENAM, TSPY2, NDUFS5, SPAAR, TRAF1, ITGB2, CCL11, RAE1, TSPO, NUDT12, SQSTM1, SLC12A3, TKFC, NPHS1, TREM2, EPHA2, USP50, SOX15, HPRT1, SELENOS, LHFPL5, SNTB1, GREM2, CXADR, RIDA, GOLGA4, CSF2, CANT1, UGT1A6, PRKAB1, C4B, PTPN21, IFNA1, TRPV4, IL20, THEMIS2, NTF3, ELOVL3, DSG2, SLC51A, BMP2, MIB2, HSP90AB1, PPM1F, MTMR1, CCL4, NPTX1, CDC45, POU2F2, BMAL2, LTC4S, DLL4, OLFM1, TPTE2, FGF1, ERCC5, PRKCZ, TNFSF14, GHR, INPP5K, SMARCC1, NLRP3, PYDC2, H2AC8, KCNG2, KCNA5, RNF31, CD3E, NMI, RAB5B, COTL1, C2CD3, RPS23, SERPINE3, PARP1, ATP8B1, FOSL1, CCPG1, GRIK5, MKKS, KMO, RAB11FIP1, OXT, GGNBP2, SLC6A9, PTPRC, CXCL12, TRIM71, EXOSC3, SLC8A3, FLNA, SORD, PREX1, IST1, PRKAR1B, BOK, CTSO, ASAP3, LRRC8E, PPP2R5E, NDUFB4, PSEN1, MYADM, NSRP1, DDX20, HNF1B, XRCC3, CYP11A1, MET, PDPK1, MMP14, SLC17A8, TOP2B, HLA-DPB1, HEY1, LOX, PPP3R1, RACGAP1, PCK1, KCNQ1, FAM111A, PROCA1, CD8B, PITX1, PPIF, KCNA1, SYS1, S100A7, TGFBR2, CTIF, ZMYND15, HES1, GABBR1, SCN5A, TBX6, CLEC4E, FARP2, UBE2B, CD80, TGFB2, FHOD1, ERI2, RIGI, WNT2, AXIN1, CHEK1, DRD4, SLC6A1, EYA1, DLGAP5, GHITM, PARD6B, SLC11A2, PDHA2, IL13, CLN3, SLC25A27, CASP9, PRMT2, MAPK1, JPH4, CALCA, CEP70, ALG2, NUMA1, IRS2, SLC6A2, GPR33, PTAFR, PHOX2B, KCNJ8, SPAM1, DENND2A, DHRS4, KCNB1, ZDHHC23, LRPPRC, TTC21A, LTK, MDM2, MEIOC, CCR6, TNFRSF14, OPN5, MEFV, WNT3A, PIK3CB, CA2, TBX1, RETN, IL17RD, NOTCH1, HOPX, VPS9D1, SLC9C1, EEF1B2, BASP1, HMGA2, TIAM1, NSMF, CENPE, ATP6V1B1, SMARCA5, GLT6D1, BTK, RARB, DSTYK, VARS2, CDC42EP4, FCGR2B, TEDC2, DALRD3, CD2, PPP1R9B, KCNMB4, SNX7, IGF1, CR1, TOLLIP, GPX4, GLIS2, RAF1, SFN, ITGB3, SLC10A3, CATSPER1, BATF2, H2BC4, CYP2S1, RPL36AL, RAB14, SIRT3, PRKACA, PLA2G4F, CCNE1, TUBB4A, HHLA2, EIF2AK4, LMAN1, SST, COL1A2, CORIN, BDKRB2, KLHL15, GCLC, UBQLN4, ID2, GPX1, STAT5B, IK, BRAF, PHOX2A, RGPD3, USP19, GLRA2, CIT, RB1CC1, SCX, LRFN4, CRKL, KCTD18, APOC2, CDC37, APP, LACRT, MTOR, KAZN, GMEB1, INS, TCF7L2, OXTR, SLC9B2, IL34, POU4F2, SEMA3A, HYAL2, NECTIN2, NDP, P4HA3, RIMS2, CENPU, DAO, RABEP1, WFDC10B, CC2D1A, LMNB2, GNAT2, CXCR4, METTL2B, MARCHF6, PLCB1, MLH1, CTTNBP2NL, SIAH2, HAPLN3, NSG1, PREPL, PPP1R12A, CRYAB, WNT4, FBXO21, PHB2, PTGDS, ENTPD2, CD81, SH3TC2, IFNK, P2RX3, CNOT8, ALOX12B, ELAVL4, CSF3, STX17, CHST14, CSNK2A2, PPM1A, CD177, VCP, IPO7, PTPN23, PAN2, CLDN10, ETFDH, SLC9A7, SLC5A2, CLCN2, CFH, DUSP22, PKP1, BLOC1S5, BPIFB1, DPP4, VPS41, TRPC4, DCAKD, TGFA, H2BC5, GABRA3, HLA-F, CDH9, FOXO3, DKK1, BIRC3, FOXP3, GEMIN8, FBXW7, LSM6, VPS4B, EGFR, FGD5, HHIP, JSRP1, PARP3, BECN1, SCT, C9orf78, CUL5, DHX36, MOXD1, CASQ1, NANOS1, RPP21, CFAP97D1, GPAM, GLS2, COPB1, TRIM22, KIR2DL4, DTNBP1, RHOA, PTK2B, E2F3, KEAP1, NDUFA6, SFRP2, MVD, NPPC, MAPK11, NPHP3, TESK1, PPP3CA, PRKCD, STAP1, ZBED1, CD2AP, CD46, POLN, CRADD, USH2A, SPTAN1, SIK1, DCUN1D5, PIGG, CYFIP1, LATS1, RIPOR2, CXCL16, SLC37A4, FEM1B, SLC39A14, CBX4, MICAL2, BIN1, RBMY1D, RINT1, EREG, TARBP2, ZDHHC24, SPTSSA, SLC26A4, KAT5, BLM, CBARP, HPS1, ATP7A, CNKSR3, ATM, STAT1, XRCC1, CCL19, PPIA, TRIM16, FBXO4, EFEMP1, NEDD9, HOXD3, RIMS3, LRFN5, CIB1, ASPA, PPARA, CTNND1, PLN, CTSL, GSK3A, SHH, LZTS3, LARGE1, TGFBR1, USH1C, RSPH6A, THBS4, SLC25A6, HIP1, SLC22A4, UCN3, RAD51, CDKN3, MTMR4, NTSR1, IRS1, MTNR1B, IL11, NUS1, TLR5, GNA14, CLEC7A, CAPNS1, GARIN2, AKR1C3, LILRB4, HSPA1A, NFKB1, FBN2, PLEKHO1, CARMIL1, SLC26A8, DRD5, PALS1, UBE2L3, NDEL1, BAG5, RTN4R, ATP5F1C, HOXC13, DDX60, TGFBR3, TFIP11, PGAM2, CHRNA6, PRKCG, ARHGEF2, NCLN, WNT5A, BACE2, PTPRK, CUX2, CDK2, STRA6, FUT9, TRPM4, MCF2L, FAT1, MARVELD3, ESPL1, RHOB, SLC1A3, PIK3C2A, RPLP0, EIF4E, PTCH1, SPACA6, SLC46A1, LAMP5, MYO7A, GEMIN5, RIT2, DNAH6, HMGN1, MTTP, PDK4, TACR2, SEMA4F, H4C13, PKP2, SIX3, ARL6, SLC25A23, GBP7, PARVA, ZNF592, CHST15, CALHM3, BST2, JAG1, CDK5, XDH, GPHB5, CD34, LETM1, RFLNB, CTDSPL2, RP1, NPR2, BCAR3, INSIG2, CEBPA, SOX1, SMPD3, IPO5, ERCC4, VPS35, MAD1L1, BMPR1A, HOOK2, IL6R, CD300A, CCNL1, LIMK1, PSMD10, SHROOM3, CDC14A, CYP1A2, CCDC88B, PBX1, PFKL, DIAPH1, INPPL1, JAM3, PLK1, FGF16, ELFN2, NLGN1, STAT5A, ORMDL1, MCPH1, HSP90AA1, SLC6A4, IRAK1, INO80, KLRC2, SCARB1, SSTR2, ATF4, GAD1, CREB3L1, IDO2, C20orf173, ITGA3, EPHB2, PMS2, PTK6, TREM1, SLC9A8, TSACC, CEP164, ST3GAL3

Column: peerj-13-20467-s006.xlsx-c5_go_v2023_2_Hs_symbols-Unnamed_129
Genes (1224): KIF1A, CARD10, SLC8B1, CXCL12, TBX2, RDH12, ERBIN, DPYSL2, GRIP2, CENPE, CACTIN, KIR2DL4, CDHR3, CFHR1, ARRB2, IGF2R, FUT5, CTNNB1, IL7R, NUP62, HRAS, BAIAP2, CD40, CAMK2N1, P2RX2, PPARGC1B, RB1, DAB2IP, PYDC2, ZMPSTE24, CDC25C, DLX3, SH3RF1, CERT1, RASA1, SLC12A6, LYN, CTSG, ITGA9, KCNA1, SLC10A4, FBXL15, CALM2, ATPSCKMT, EFHC2, IL4I1, SOX8, SDSL, BMAL1, PLXNA3, GATA5, LAT2, MID2, BRAP, FUT8, DISC1, EPHA2, CYP1A1, EFNA5, DRD3, CLUH, PHF20, AGK, ZPBP2, ATP6AP1, TNF, CTSO, INO80B, SEMA4G, EFNA4, SMPD4, PKMYT1, DHX37, TEK, TGFB1, RAB11FIP2, GCK, CATSPER4, SPECC1, GLRB, BCL10, TEX14, PPP1R35, NRXN2, IRAK3, CAST, CEP55, HOXA1, TWIST1, PARD6G, FHOD3, RP2, MED21, SEMA5A, MCM8, IGF2BP3, NDUFS8, PLA2G4C, PLCG1, EXTL3, INHA, ATMIN, VPS4A, CALR, OR2C3, GDF9, DCPS, CCL19, HYAL3, DIAPH2, IL23A, PON1, EXOSC4, IRS2, MAD2L1, CAMK2B, HSPA1B, CHP2, CD200, UGT1A7, GATA3, PTCH1, LIPG, PLCB3, EIF2AK3, MVK, RACK1, LIMD1, FLRT2, GCM1, CPS1, PPARD, SDHA, HPSE, SMAD7, H4C14, SCAI, TTI2, E2F4, PURA, LCE2A, ITGAM, FRZB, EMILIN2, LRRC15, TGFA, ZBTB16, FBXO5, DSP, SPARC, LRRC17, C1R, SFRP2, TLR2, DNAJB4, ARL2BP, RBM8A, TAF1, EPB41L4B, CCR7, GRIN2D, DAP, SCARB1, EBAG9, CEP164, MEOX2, F8A1, H2AX, WDR54, MAPRE2, GAS6, CENPA, COBLL1, RP1L1, COMMD1, APOB, CHMP7, TBX1, SPHK1, ERFE, DMC1, FBXL2, MDK, EOMES, PCGF5, EFNA1, SHFL, EIF4E1B, LRRC38, MARCKS, EDN1, COPB2, WNT10B, FRS2, NID2, NINJ2, CSPP1, TNNC1, TGM2, SKI, LARGE2, RALGPS2, C3AR1, SH2D3C, SLC43A2, THY1, PLCD4, NINJ1, IL33, SKIL, PIGH, CLIC1, EPHA4, SRSF3, CD81, DAPK3, CHI3L1, CCNL2, KXD1, SETX, TESK2, SFRP4, ERCC2, KCNAB1, ENOPH1, MSTO1, KCNG2, FGF14, WDR93, MYADM, TNFRSF4, CA2, MOG, OSTF1, GAD2, INVS, DNAJC7, SLC9B1, IKZF1, KCNJ9, BMP10, NTRK2, KAT2B, CGA, RCOR2, FANCD2, PNKP, SIX1, UBIAD1, PTPN22, PRKAB2, SMPD1, CRTAM, OR1A1, EEF1D, HNF1A, CAPRIN1, SLC51B, CYBA, GLRA3, ITSN2, CCN3, STK17A, MAPK14, GRPR, STK11, POLDIP2, ATP5IF1, TMSB10, TFAP2A, SLC25A33, MFGE8, KDR, FYN, IKBKG, CDC73, BLOC1S6, RORA, HSD3B1, ZFP36L1, CREB3L2, TEX101, ATP4B, FDX1, IRS4, FAF1, TRAF2, CXCR5, CCND1, CFTR, MRPL48, PRKAR1B, RPS3, CDC42, RIMS4, WNT8A, FERMT1, GRN, CYP26A1, OPRL1, JSRP1, ERCC6, CTTNBP2, SLC1A7, GRIK1, LRRK1, DUOX1, CYP2U1, SERPINF2, NOD2, SLITRK6, HTRA2, SLC26A6, INPPL1, BMPER, NFE2L2, PRDM6, GRIN2A, LNPK, CCL4, CAV3, GATA2, CDH1, KCNH2, TASOR, NPR2, TYW3, EDIL3, PDPK1, CCL21, ELF1, KLHDC1, USP9Y, BDNF, PRELP, CPM, DPP9, CAPZA1, PPP1CC, MED30, GCGR, SLC25A3, CRACD, ATE1, DCLRE1B, GPX1, FKBP1B, DMTN, NUP98, BNIP3L, TMED10, CDC42EP5, S100A12, MYB, NFX1, RGPD4, LMNA, RPS27L, DOK1, SLC15A4, NDC80, F9, MYO7A, SLC33A1, THRA, CC2D1A, BIN1, PUM2, LRG1, CER1, SLC5A7, MYO9B, GPATCH2, EPO, MCM3AP, CPT1A, PGRMC1, PLA2G10, DLC1, DGKD, CATSPER2, EDN3, PAN3, FES, CDK2AP2, HYAL2, POLQ, RBMY1E, ATOH1, CFAP206, SLIT3, SLC27A1, CPOX, RFPL1, CD300A, FMR1, FZD7, NRAP, ASB2, CTSD, GPD1, GIPR, CDK10, FN1, GPATCH1, COLEC11, P2RY4, RNASEH2B, SP3, RBPJ, CCAR2, TREM2, TIMP2, ZNF207, NSFL1C, CLIP3, PECR, KIT, TENM1, CORO1C, CCDC136, MUC20, PTGES3, KCNMB1, NDUFS6, CNN2, HADHA, ALOX15, P2RX1, KDM2A, DIPK2A, JAGN1, FBLN1, CLIC4, CST11, SH3PXD2A, HOXD13, PPP1R13L, PGLYRP1, IL1B, IL21, FCRL2, GNA15, PAK1, MLC1, PTGS2, RAB11FIP3, TCAP, CHST15, SEMA3B, NEURL1, IGF1R, C1QC, HES5, TH, SLC35D2, UGCG, COL8A1, CTSS, BID, AZIN2, POLA1, TLR4, ELOVL4, VIL1, EMD, TAF2, UBA5, SLC16A6, PRKG1, EFNB2, LAMTOR1, IRAK2, SERPINF1, NT5C, VSTM2A, EXOC1, NOC2L, SPTBN2, TRIM39, XG, DAZAP1, SPHK2, TRIM75, LSM1, CEP83, SPTLC1, HSPB1, PDX1, ZDHHC3, TUBG1, CDH6, SUCNR1, RAC2, DNAH7, MFHAS1, LITAFD, SDR16C5, SNAI2, H2BC6, BAG4, CHD6, KCNA10, CKB, IQGAP1, MCHR1, TRPC4AP, APPL2, NANOS2, MGP, GABBR2, SNX6, SIRT4, APOC3, MESP2, ENSA, AFP, SLC47A1, ERN1, SETD5, CD28, RAG1, CIB1, SERP1, GLTPD2, RTEL1, FUS, FGF16, SPTSSB, SLC5A5, CEP43, SULT2A1, CNGB1, CREBL2, SMCHD1, SIRT2, CFLAR, HRC, COG1, BLOC1S5, PSEN1, FGF20, GEMIN6, DSTN, PARVB, HMGB1, GPAM, PA2G4, DSN1, TERT, SLC17A8, IL13, WNT7A, SOD1, RAB8A, PRKN, AVIL, PTGES, LLGL1, RARG, FBXO24, LHX1, BAX, CCNE2, GABRA4, CDCA5, PHB1, SH3GLB1, PPP1R3D, NQO1, MBIP, ATP6V1F, NF2, GPER1, EOGT, FDX2, PRICKLE1, SREBF1, INSR, BIRC7, GUCY1A1, GNA13, IBTK, ELOC, DDX3X, RAB3GAP1, SLC45A3, DCAF12, CADM3, SCRIB, NECTIN3, PPP3R2, UBR5, TGFBR3, P4HTM, HPGD, STX7, RMND1, CALCR, DNAL4, NAV3, DBF4, GNAT3, CCR4, USP15, HLA-DQA2, NAA10, CIP2A, TRIP12, EN1, RFX3, NUDT16, CRYGS, LOXL3, CHRNA7, NPAS4, STXBP4, SDC4, DVL1, TRIM72, FGFR4, IL1R2, RXFP2, YEATS4, HES6, SFN, SLC6A11, BAIAP2L1, GIPC1, BORCS5, GPX5, KDF1, VCP, CASC3, DTNBP1, DCK, SFRP1, GABRA5, ITGA5, DPEP1, DRC4, GIT1, TACR3, KATNB1, TMEM106B, STEAP2, PTAFR, CD74, RPL37, RHBDD3, CUL3, SLC25A16, SNCA, NKX2-8, STAT3, PHOX2B, HTR7, GPR174, CD180, FBLIM1, DYRK1A, KLK13, LAMP2, HORMAD1, KMT5A, ATP5F1B, TLR9, TCOF1, LEMD2, ZEB1, CDC45, UCN, NKX3-1, NSUN4, CELF3, STAT5B, CAPG, KHK, STAMBPL1, RAB28, PRAP1, NR2E1, LATS2, IL36B, PLXNB3, ZDHHC24, PKP3, HNF4A, GDF3, AXIN2, FOXH1, SLC6A20, KLC3, SMARCC2, CRB3, LRP2, SYT4, CLN3, OR1F1, THOC1, RARRES1, GALNT1, BRAT1, CACNA1H, OSTN, NCK1, ITPKC, CHST2, MCCC1, ESYT2, WBP1L, BMP4, CSNK2B, MYD88, TBX19, PRDX1, DCN, ARHGEF10L, TNFAIP3, CDK2, METTL14, CAMLG, IQCF1, GLUD1, NPR3, CDH22, PPP1R3C, PIK3CG, HLA-DRB1, OSBPL11, PPP3CB, PIM3, COL4A3, ITGB3, UFSP2, VAV1, ARHGDIA, MTMR6, DNAJC13, RPS24, INPP5D, ZC3H12C, SPTB, GLT8D1, KCNB1, MECP2, ARL6IP1, TIAM1, SLC24A4, TTC7A, RSPH9, DIP2A, EIF2AK2, ATP6V1B1, DGUOK, MTSS2, GABRD, NGDN, BSPRY, NGF, SLC4A1, CARD8, C1QL1, HLA-G, CBS, POU5F1, TSC1, USH1G, TSPYL5, DDR1, GPR17, HSPA1A, IL6R, IFNA10, BTG1, TYROBP, TOR1A, MAPK8IP3, MISP, CRIPTO, VASP, P2RX4, CAV1, CDK5, TTYH1, EDNRA, PCDHGA1, CDC5L, CACNB1, HOXD4, PARL, CHD5, GNAQ, ROR2, SHH, CISD1, FAT3, WAS, SLC4A2, PRKAR2A, STIL, PAXIP1, ZBTB1, GPS2, DBT, ATP6V1E1, SASH3, KCTD19, HASPIN, NFKBIL1, LACRT, PYCR3, MYBBP1A, PIGL, IARS1, MAPKAP1, S1PR2, LMAN1L, RTN4, SLITRK5, VPS72, KCNN1, ATP5PB, FGF1, SLC1A1, CLCN3, CLIC6, LBP, UBXN1, PDP2, PDXP, XCL1, MR1, CLEC4G, HMOX1, VPS13B, CANX, CNTN4, CYP1B1, F8A3, FLT1, HLA-A, SSH2, PSIP1, GBP2, CHMP1A, NDUFA13, VDAC1, LAMA2, HIP1R, DAAM1, GHRHR, CACNB4, FZD5, WARS1, CDH17, SLC40A1, OBSCN, CCDC92, PFKM, P4HA1, HACL2, SLC26A5, PKLR, CDC6, FETUB, PRDM7, RPP25, ZDHHC13, SNRPD1, B2M, HGS, ALG3, NUMB, ATP2A3, NFATC1, SLC9A8, PAX5, KLRC4-KLRK1, AKR1C4, KAT8, PTN, PTPN11, TGFB3, RNF6, TLR6, MPV17, CYFIP1, FURIN, PGAM1, COL22A1, SMAD4, KRTAP2-1, CA3, SLIRP, CSK, HSPD1, EIF2B2, METTL3, ONECUT1, SLC8A1, MTTP, IL4, NPR1, WLS, TERF1, AK4, GRM6, PDE4A, JAML, CDK5R1, PRELID1, CLDN9, RABGEF1, GAS2, ATP1B1, GSK3B, FGB, FGF10, IFT20, CXCL10, DENND2B, GPR101, PARK7, TRAF6, CCDC85B, LHCGR, PNLIPRP2, TMEM131L, PRKAA1, RGS2, KHSRP, OSBP, LRRC8E, ETV5, NSD3, HBEGF, ATP6V1G3, GMEB2, KLF4, RCVRN, ROCK1, PLXND1, CD300C, RNF34, RAD1, MMP15, PROC, SOX11, CLSTN2, PLN, CDC14B, TARDBP, SNTG2, COPS5, SLC22A13, NR3C1, IL12RB1, TIMP1, KLF2, SESN2, RAD51AP1, CSPG4, SLC7A1, CADM4, IGL, BRAF, CCR3, ATP6V1D, TSKU, OR10A2, ATP6V1B2, CAP2, PPM1F, N4BP2, SCN5A, MYH7B, SSTR3, CXCL2, ZC3H12A, TIMP3, CYP19A1, FGF2, HSP90AA1, FBXO43, NUDC, MCM9, DMAC2L, ORMDL2, SLC6A13, TCIRG1, IL12A, BICD1, LIPH, PAK4, PPP3CA, NPHP4, NR1H2, CSF1R, CCL5, CYP11B1, THBS4, REST, CDA, SRC, RIMS1, CDYL, MTOR, CUTA, WFDC11, PKN1, LRRK2, FGF18, MLH3, RFC1, SIRT1, FCER2, SLC52A1, ZFP36, SLIT1, C4BPA, SPACA7, LIM2, ARL11, MAP1A, VAMP2, IFNL1, RFWD3, MYCBP2, CDC40, OXTR, CRK, SEMA3E, HPS3, DEFA1, ST3GAL4, GDI1, UBQLN1, DNM2, THG1L, EZR, ARHGEF25, NECTIN1, RAB7A, ATP8B2, BMI1, PTP4A1, SLC9A9, HAUS7, CNP, HEY2, PAX6, CCR2, SCP2, MFNG, NDUFB5, FZR1, SH3BP1, ERCC8, NTRK1, SLC1A4, EEF1AKMT3, ATP5F1D, CRIPT, ITGA4, CHST11, CPNE1, MID1IP1, CCL3, HYAL1, TUBB, LAPTM5, RAC1, BEND3, MAGI2, EGLN2, ATP6V0C, SLC26A9, PPP2R1A, ATP1A3, UBL4B, SREBF2, CPSF6, FOXP1, FMN1, CDKN2B, NPPC, HTR2B, TAMALIN, DHRS7, CD83, RIPK1, CELA1, CD34, TRIB1, LNX2, ELL2, OLFM1, SC5D, GRIN1, ROR1, DNAJC15, SCAMP1, BLTP2, CCR9, SYT1, TTLL1, TENT4B, TGFBR2, RAB20, PRKCG, SLC12A4, VCPIP1, WNT2B, MINPP1, CRABP2, HAPLN4, CCNG1, LIMCH1, MAEL, CNOT3, CD38, TRIM23, ETHE1, HIF1A, PRC1, TLX2, KCNQ3, RARA, MT-ND1, IFIT1, KISS1, MTMR14, MICALL2, NTSR1, CIDEB, MYL12A, CD3E, UCP2, HPX, TDG, KCNK13, KIF22, ATP1A1, ATP8B1, CYTH3, NDUFA7, XBP1, DTX1, RAN, MAPK3, LRRC24, GPR183, KLHL40, PARD3, PDCD6IP, CSRP1, RASA3, HAND1, PRKAR1A, WDR72, CALM1, CNR1, SMC3, MRTFA, DRAM2, GRB2, RPA3, C2CD2L, RIF1, ATG5, INTS14, BPIFB3, NRTN, PLEC, MMP14, SDCBP, HSPA5, PBRM1, CENPF, UQCC2, INCENP, HPN, USP17L18, EBF4, PDGFA, FGF21, GMPPB, CALM3, BCL2, GSTP1, AXL, PDHB, BASP1, PRKCA, OR2A14, IL6ST, CEP112, NUMA1, WNT5A, DEFB114, ERI3, SLC10A1, CASQ2, BARD1, TCTN1, CFAP58, DCLRE1C, BMPR2, PLAT, LRFN5, LTBP1, KDM1A, C3, EIF4H, JAM3, P2RY1, LRRC26, STX18, NLGN2, BIRC5, PICK1, MAPK7, GM2A
